Paper: PMC5997645
Gene lists read by software from the paper's tables and supplementary files (Rummagene). Names were converted to human gene symbols, whatever the organism studied; row order is not kept.

Column: 41408_2018_89_MOESM3_ESM.xlsx-table_action_gene-Unnamed_0
Caption: File 2: Potentially targetable genomic alterations by level of evidence
Genes (198): CDKN1B RHOA EIF4A2 FGFR3 TRG EZH2 PIK3R1 KAT6A ZRSR2 EGFR CDKN2A H2BC11 SMARCA4 KDM5C PIM1 FBXO31 CREBBP WNT10B ASXL1 PUS10 TSC2 CTNNB1 PBRM1 IGF2 PDCD1LG2 ZMYM3 TRAF3 SMC4 RELN MYD88 CDKN2B BRCA2 CXCR4 ERBB2 IKZF1 BRAF NOTCH2 BIRC3 CUX1 IRF8 RET REL OSBPL10 BTG2 NRAS TNFRSF14 MAP2K1 H1-2 LRP1B PARP1 XPO1 FZD8 PIK3CA PDGFRA HSP90AA1 SDHA CD36 TFRC CCND2 FLT1 ATM KLHL6 TCL1A RHEX FLT3 PCLO PIK3C2G STAT3 TBL1XR1 AXL H1-4 MCL1 GRIN2A CD70 ERBB3 RUNX1 CARD11 JAK1 FBXW7 MAP3K14 TRRAP AXIN1 RCC1 ARID1A CIRBP IGL FBXO11 LPP NOTCH4 BCL2 MED12 SPEN ARID2 SOCS1 PTEN NCOR1 CASP8 KDM6A CIC FAS DSCAML1 ETS1 HGF H2AC17 ETV6 STAT6 IDH2 CCND3 SLC37A3 MEF2B MTOR DNMT3A CKS1B WDR90 CDH1 SLX4 MDM4 IGK PDCD11 CCND1 KMT2C PHF6 IKZF3 PASK ID3 TYK2 MLH1 CD274 SF3B1 HSP90AB1 EP300 MYC TP53 CD58 BCOR PAX5 SRSF2 TAF1 BCL7A ARHGAP26 CDK12 RB1 BAP1 CD79B BCL6 PARP4 VHL FLCN H1-3 AKT1 NBPF1 ARHGAP27 KDM4C KMT2A B2M ARHGAP24 NCOR2 TP63 SGK1 PPP2R1A MS4A5 CCNE1 MDM2 PRKDC PTPN6 TNFAIP3 CDK6 FOXO1 TBX3 CIITA NSD2 PRDM1 DEDD2 IL4R KRAS ANKAR MSH6 CDC50A JAK2 BCL10 MUTYH APC SEC22B BTG1 GNA13 BRSK1 BRIP1 CDKN2C BRD4 DDX3X NF1 TET2 SETD2 KMT2D PC SLAMF1 NOTCH1 RAD50

Column: 41408_2018_Article_89.nxml--Unnamed_0
Caption: 95%CI 1.1–7.6, p = 0.03, and CDKN2Adel when accompanied by CDKN2Bdel but not alone (1**4**)  GAs and pathways associated with response and/or survivalCDKN2AKMT2DBCL2B2MBCL6TP53CREBBPMYD88CDKN2BTNFAIP3EZH2RELPIM1TNFRSF14PathwayTranslationTumor suppressor/p53Immune evasionEpigenetic histone all
Genes (27): NOTCH2 FAS TP53 MYD88 B2M EZH2 CD70 BCL6 TNFRSF14 CD58 TNFAIP3 BCL2 BCL7A CD79B TET2 ARID1A PRDM1 MYC REL CDKN2A CARD11 BCL10 CDKN2B CREBBP PIM1 KMT2D ETV6

Column: 41408_2018_89_MOESM2_ESM.xlsx-all_GA_counts-Unnamed_0
Caption: File 1: Summary of genomic abnormalities
Genes (474): IKBKE TNFRSF14 ESR1 H2BC12 S1PR2 DEDD2 RARA RET TET2 GRIN2A BTLA FANCI CSF1R RPL35A ALK CDKN2A RB1 MLH1 ROS1 INPP4B MCL1 BRCA2 MET CHEK1 APC IRF8 FLYWCH1 IDH2 HSP90AA1 KIT BLM EPHA7 TRAF5 RPTOR SPOP RNF43 CTCF LMO1 PALB2 CAD GNA11 PIM1 CCN6 CDC73 FANCE WNT10B SOX2 PHF6 PDCD1LG2 ARHGAP26 MS4A5 EP300 SOX10 ARHGAP24 SUFU PIK3C2G PAK3 PNRC1 TRAF3 PASK ERBB3 NCOR2 RAD21 FLT4 CBFB CD79B RAD50 CCNE1 ECT2L LRRK2 TBX3 BCL7A STAG2 KDM2B FGF3 MALT1 EXOSC6 CTNNA1 PAX5 BRSK1 MDM2 FANCF HDAC4 NCSTN DTX1 IGF1R MRE11 MYD88 CPS1 PIK3R2 MAP3K6 APH1A IGK RELN PARP3 FGF7 RPS19 ZNF217 SPEN BTG1 CHUK SOCS3 CD70 DDR2 BARD1 KDR MPL CD274 CDK12 CPNE7 PARP1 XBP1 FGFR3 MYO18A H2AC17 NF1 PBRM1 TNFAIP3 IGH PTEN FANCA CDH1 ADGRA2 EBF1 P2RY8 NOTCH3 CDC50A HDAC7 LRP1B TGFBR2 U2AF1 CD22 LPP ZNF703 CD36 CILK1 NOTCH2 KAT6A PIK3C3 RPL15 DNM2 CIRBP SUZ12 ZMYM3 RPL11 RAF1 TNFRSF17 AXL MSH6 CCT6B NRAS H1-2 BAP1 KMT2D JAK3 EED RPL13 NFKBIA DOT1L FZD8 APCDD1 BRAF ERG PIK3CG KDM6A IL4R DKC1 STK11 EGFR SLAMF1 TLL2 EPHA5 FOXP1 PARP2 PRKDC SMC1A EZH2 RUNX1 BRIP1 MAP2K1 FANCG H2BC17 CIITA AKT2 HRAS TENT5C CEBPA SETD2 REL IRF4 STAT5A MEF2B FOXL2 MED12 CD58 TNFRSF11A FBXW7 TFRC ARAF ABL1 CRLF2 GATA2 RAD51 MTOR HSP90AB1 BRD4 SMC4 NUP98 RAD51D PDCD11 STAT5B NF2 NTRK2 CKS1B MAP3K13 BRCA1 FGF6 SMO KRAS KLHL6 SLC37A3 FANCM ARHGAP27 FGF23 PTPRO ZNF24 CHEK2 CXCR4 SGK1 INHBA DAXX SDHB NOTCH4 SYK TAF1 TIPARP AXIN1 MSH2 PCBP1 MAGED1 INPP5D SDHC FBXO11 PTPN11 PARP4 MAP2K2 CYP17A1 DSCAML1 FOXO3 DUSP9 NOTCH1 TP63 CTNNB1 H2AC16 OSBPL10 AR H2AC11 CHD2 JAK1 GTSE1 SEC22B SF3B1 BTG2 FLT3 FLCN FOXO1 ASXL1 AURKB TSC1 SLX4 GNAS BCL11B IL7R SDHA MYC SRSF2 FGF10 PIK3CA ANKAR HNF1A PLGRKT ASMTL DUSP2 FGF19 FGFR2 FANCL MYCL ATM TSC2 PAG1 TSHR INSRR ZRSR2 CLEC2D WDR90 GNA13 KDM5A CUX1 XPO1 PDGFRA EIF4A2 CDKN2C FRS2 IGL PTPN2 SMARCA4 NT5C2 PIK3R1 IKZF1 JAK2 GSK3B CIC TRRAP TP53 STAT6 YY1AP1 CBL NSD2 LEF1 PDGFRB FANCD2 ALOX12B FLT1 GADD45B BACH1 RPA1 HGF GNAQ CUL4B STAT4 PRDM1 SMARCD1 DDX3X AMER1 CCND1 MAPK1 NUP93 CDK4 EPHB1 CDK6 TUSC3 XRCC3 ARFRP1 POT1 ETV6 CARD11 FHIT SMC3 BCL2 NBN NSD1 NOD1 RASGEF1A MUTYH BCL6 ARID2 SOCS1 SMAD2 IKZF2 TRG WT1 BCOR MSH3 ELP2 EPHA3 KMT2C TBL1XR1 DNMT3A RAD52 FBXO31 MAP3K7 MAP3K1 CASP8 PCLO BCORL1 TRAF2 AKT1 PTPN6 AKT3 KEAP1 CCND2 IRS2 H2AC6 NBPF1 RHOA MIB1 VHL BTK IDH1 ID3 GATA3 CCND3 CUL4A PMS2 ARID1A CDKN2B CDK8 ACTB H1-4 FGFR1 FGFR4 SETBP1 H3C2 PAK5 ATRX KMT2A NFE2L2 B2M ERBB2 SDHD PLCG2 MAP3K14 ATR RUNX1T1 FAT3 CDKN1B FAF1 DIS3 CD79A FGF12 PPP2R1A CRBN FANCC MYCN SBDS PUS10 SOCS2 CRKL U2AF2 ETS1 MDM4 KDM5C IKZF3 BCL10 RPS14 FAS GATA1 NTRK3 RCC1 TCL1A CSF3R EMSY ERBB4 IGF1 STAT3 IRF1 PTCH1 CREBBP NTRK1 TYK2 SH2B3 MKI67 RAD54L MEF2C RHEX JARID2 JUN SMAD4 BIRC3 H1-3 RICTOR SMARCA1 KDM4C IGF2 SMARCB1 TCF3 H2BC11 HDAC1 PDCD1 PC NCOR1 GID4 TOP1 MITF
